Paper: PMC13651207
Gene lists read by software from the paper's tables and supplementary files (Rummagene). Names were converted to human gene symbols, whatever the organism studied; row order is not kept.

Column: 40478_2026_2375_MOESM1_ESM.xlsx-DE_genes_BTG_vs_CTG-ensembl_gene_id
Genes (275): MARVELD1, NOP53, TEK, KREMEN1, POSTN, YAP1, TBX1, RTN1, AKAP12, RASIP1, KCNB1, NAV1, H2BC12L, PARVA, ARHGAP23, S100A10, ID3, EMCN, TXK, MEX3D, AKR1C2, EPAS1, GNG12, NT5E, CCDC149, AHNAK2, FN1, TINAGL1, PLS3, IKZF2, S100A13, CSRP1, PKP2, TBC1D10C, ZNF521, CDC20, EXOG, MPZL3, NR2F2, NPR1, NOVA2, RAI14, ROBO4, SPARCL1, RAB11FIP5, NDRG1, KLRD1, NCKIPSD, RAI2, HSPG2, ACVRL1, PPFIBP1, PALMD, PTPN14, ENAH, SAMD14, HYAL2, EHD2, SWAP70, MYO5C, NOS3, ZNF329, BMX, BCAR1, NNMT, ID1, WWTR1, FKBP5, HOXB7, PALLD, IL1R1, FDXR, DIXDC1, WWC2, LAMA4, WARS1, PHLDB1, SNX33, FARP1, PMEPA1, CALCRL, SOX17, CRIP2, LGALS1, RAPGEF5, FILIP1L, TCF7L1, AMOTL2, CLEC14A, EPHB4, PREX2, C1orf115, TSEN54, CD53, MAP2, SHROOM2, ELN, LRATD2, KLRK1, TMEM98, VIM, NME1-NME2, PKN3, GNA11, ASS1, KLRC4, HSPA12B, ETS2, PLK1, SNCG, IL7R, ITGB4, TMEM161B, MECOM, CDO1, VEGFB, CADPS2, BIRC5, RPS6KA2, MRAS, PER1, NXN, SLC44A4, NCALD, CDH13, CAV1, RHOJ, ARHGAP31, EMP1, JCAD, SH3D19, FBXL7, DUSP23, GRAMD4, ANXA2, AKR1C3, TEAD2, PLPP3, COL1A2, CCL14, MMRN2, IL33, TNS2, CAVIN1, STARD13, NIBAN2, CARD10, TMSB10, KIF20A, FKBP9, CCNB2, SHANK3, TNFAIP1, CCDC85A, CD2, EMP2, LIMS2, CNN3, PGM5, HID1, LAMA5, WFDC1, TCF7, FERMT2, S100A6, CA3, ANXA5, SH3BP4, TAGLN, ARHGAP29, NRN1, PTPRB, DAB2IP, MATK, LHX6, GJA5, PDK4, BGN, SASH1, LMCD1, CMC1, PDLIM4, TIMP3, PODXL, NUAK1, CTTNBP2NL, KLF4, GJA4, TMC8, CCM2L, CCNB1IP1, SEC14L2, MRPL23, AIF1L, BOK, EFEMP1, NHERF2, HTRA1, FLNC, CACNB3, CNOT12, UNC13B, CCND1, CD34, CLEC2D, RPL3L, NPAS2, FAM107A, ALDH1A2, MCAM, NDRG4, SPATS2L, PLCD3, ADGRF5, CRIM1, SULF1, SOX18, NLRC3, ZNF366, AKR1C1, FGD5, TM4SF1, PROCR, CYYR1, FKBP10, TUBB6, DNAH1, COL6A3, CCDC141, NME2, RHOB, COL3A1, SORBS3, KCTD12, MGP, SLC8A1, TTN, INMT, LIFR, B9D2, PALM, FABP4, TBC1D16, ADIRF, TMEM120A, S100A16, NR1D1, RAPH1, CHRNA2, CEP78, PGF, SERINC2, SMAD6, MTCL2, CFH, CYP1B1, NUPR1, RPL35, OLFML2A, RAMP2, GZMK, MEOX2, TRIM47, ALDH1A3, RAPGEF4, ADGRG5, MED30, TMEM255B, HIF3A, TK1, GIMAP8, GPRC5B, EDN1, GALNT15, EHD4

Column: 40478_2026_2375_MOESM1_ESM.xlsx-DE_genes_BTG_vs_CTG-external_gene_name
Genes (278): PDK4, IL7R, TCF7, LAMA4, TM4SF1, PGF, SMAD6, PALMD, RAPH1, KREMEN1, ARHGAP29, MICOS10-NBL1, CFH, CDH13, ADGRG5, CRIP2, CCNB2, NDRG1, BOK, CLEC14A, CCDC149, GNA11, SH3D19, MYO5C, CSRP1, WWTR1, PLCD3, RAPGEF5, COL1A2, HSPA12B, MARVELD1, ARHGAP23, NME2, NCALD, VEGFB, GALNT15, BMX, YAP1, NIBAN2, CAVIN1, ZNF366, TAGLN, TTN, GPRC5B, S100A13, KLRD1, CCND1, CAV1, RHOB, NXN, SEC14L2, TMSB10, NR2F2, WARS1, NR1D1, VIM, PHLDB1, EXOG, TMEM120A, LGALS1, RAB11FIP5, CTTNBP2NL, NT5E, SPARCL1, STARD13, NLRC3, GJA5, PLPP3, CADPS2, WWC2, NUPR1, BGN, ETS2, CA3, RPL3L, GRAMD4, HYAL2, DAB2IP, ACVRL1, CEP78, NAV1, HIF3A, FKBP5, TCF7L1, COL6A3, CDO1, MRPL23, TUBB6, MED30, CDC20, TBC1D10C, TBC1D16, NRN1, EMP2, GJA4, MGP, HSPG2, NOP53, FARP1, KCTD12, PPFIBP1, SHANK3, SPATS2L, KIF20A, NBL1, RAMP2, CD34, EPAS1, CD53, LAMA5, CYYR1, AIF1L, CCNB1IP1, ALDH1A3, DIXDC1, ZNF329, EHD4, FDXR, SERINC2, KLRC4, FABP4, SNCG, NNMT, CCL14, NCKIPSD, B9D2, AHNAK2, MPZL3, LIFR, HTRA1, ELN, ROBO4, MATK, SORBS3, TEAD2, ENAH, PROCR, BCAR1, INMT, TMEM255B, TMEM98, IL1R1, RPS6KA2, CD2, PDLIM4, TEK, PTPN14, FGD5, PALM, TSEN54, RAI14, NOS3, WFDC1, SWAP70, TMEM161B, SOX18, BIRC5, ASS1, NME1-NME2, ARHGAP31, TNFAIP1, RPL35, JCAD, MTCL2, KLF4, SLC44A4, CCDC141, ADIRF, MMRN2, COL3A1, LMCD1, SOX17, ID1, FAM107A, AKAP12, NUAK1, FILIP1L, FN1, MEX3D, NDRG4, PLK1, DUSP23, S100A10, CARD10, MECOM, GIMAP8, OLFML2A, EFEMP1, PTPRB, FBXL7, TBX1, CYP1B1, CRIM1, LRATD2, AKR1C3, S100A6, CNN3, AMOTL2, PER1, TXK, LIMS2, RHOJ, ADGRF5, CNOT12, PMEPA1, PGM5, EDN1, CHRNA2, PALLD, GNG12, NPAS2, S100A16, SLC8A1, FLNC, SAMD14, PKP2, SHROOM2, DNAH1, IKZF2, ITGB4, KLRC4-KLRK1, KLRK1, FERMT2, C1orf115, LHX6, ANXA5, AKR1C1, ANXA2, TK1, FKBP10, PODXL, EMCN, ID3, EHD2, POSTN, H2BC12L, IL33, KCNB1, HOXB7, AKR1C2, TIMP3, CALCRL, GZMK, CMC1, PLS3, SASH1, NHERF2, RAI2, MEOX2, CCM2L, SNX33, CLEC2D, MAP2, PARVA, HID1, EMP1, UNC13B, NPR1, PREX2, TINAGL1, TNS2, RASIP1, EPHB4, TRIM47, SULF1, PKN3, RTN1, FKBP9, CCDC85A, MRAS, RAPGEF4, MCAM, NOVA2, CACNB3, ZNF521, SH3BP4, TMC8, ALDH1A2

Column: 40478_2026_2375_MOESM1_ESM.xlsx-DE_genes_HGT_vs_CTG-ensembl_gene_id
Genes (303): TXK, STARD13, GNG12, COL1A2, RAPH1, COL18A1, TNS2, TSC22D3, EMP1, TCIRG1, IFITM3, TAMALIN, FGD5, LMCD1, HYAL2, FERMT2, PGM5, GFI1, UBE4A, EHD4, EPN2, ROBO4, NOVA2, RPS18, POSTN, DNAH1, SAP25, PDK4, MARVELD1, ALPK3, SWAP70, LHX6, YAP1, KREMEN1, RAI14, HIF3A, PFKP, RAPGEF5, PREX2, RHOB, NDRG4, CTTNBP2NL, CCL14, GSTM3, COL3A1, SHPRH, GRAMD4, SLC44A4, SPMAP2L, S100A10, SPAG7, DUSP23, AMOTL2, DOK4, GASK1B, PTPRB, FILIP1L, NOP53, SPATS2L, PLXNC1, NDRG1, RAPGEF4, EIF3F, CNN3, CYYR1, BAG3, FN1, RPLP0, MEX3D, CCND1, RAB11FIP5, DOCK1, GJA4, NME2, ATP8B4, SOX17, ANXA5, CRIM1, LAMA4, MTCL2, TMC8, SNX33, SLC2A4RG, NHERF2, ENG, TMSB10, PHLDB1, RPL10A, RNF149, MCM10, LMO4, LTBR, VEGFB, RAI2, LAP3, TMEM98, PKP2, NUAK1, TUBB6, RPS21, EMP2, RASIP1, LIFR, SERINC2, CTNND1, PTTG1, TM4SF1, A2M, ITGB4, CCNB2, LAMA5, CD53, SH3D19, PALMD, ID3, EPAS1, NME1-NME2, WARS1, GIMAP1, MMRN2, CAVIN1, CARD10, DAB2IP, KLRC4, TEAD2, ELK1, BCAR1, PKN3, PER1, CRIP2, RAMP2, CMC1, SHANK3, JCAD, AGPAT4, SEC31B, MKS1, COL6A3, PPP1R13B, SNCG, SMIM30, FABP4, TIMP3, IL1R1, WWC2, BGN, ETS2, SYNPO, CSRP1, CCDC149, ANXA2, EXOG, AKR1C1, RELT, PTPRG, MRPL23, GNA11, CNOT12, GALNT15, EPHB4, NT5E, EMCN, CDC20, ITLN1, BIRC5, PARVA, MECOM, ZNF329, DOCK6, ADAM8, ASS1, DIXDC1, ZNF366, KIF20A, ARL2, CADPS2, MED30, KIF1C, LSM4, NXN, PFN2, ISOC2, CD34, TINAGL1, FDXR, RHOJ, ID1, TBC1D10C, PLAAT3, CCDC85A, TCF7L1, GJA1, TBC1D16, CSF3R, INMT, DSTN, HSPA12B, ARHGAP23, LGALS1, PLS3, KIAA1671, CGNL1, LRRC51, DEPP1, MCTP2, NIPAL3, ARHGAP31, PLSCR3, MGP, CLIC5, CALCRL, SOX18, PLK1, SH3BP4, TAGLN, SEC14L2, RPL35, ALDH1A2, ADGRF5, TNFAIP1, PODXL, CA3, LOX, TEK, FARP1, PPFIBP1, COPRS, MRTFB, UNC13B, MYB, EHD2, PALLD, FKBP9, MCAM, KCTD12, OLFML2A, TMEM161B, BOK, RPS6KA2, TBX1, MEOX2, OTULINL, MARCKSL1, ARHGAP29, FBXL7, NIBAN2, NOS3, NAV1, NPR1, AKR1C3, ACVRL1, DPYSL2, PALM, CCM2L, PTPN14, LRATD2, PLCD3, PPP1R14B, ARHGAP15, CAV1, HTRA1, RTN1, SORBS3, MRAS, HSPG2, VIM, HOXB7, BLMH, S100A6, KLF4, SLC8A1, ALKBH7, SAMD14, CDH13, PMS2, IKZF2, LIMS2, PABPC1L, SELENOW, ENAH, NNMT, WWTR1, SPARCL1, TANC1, B9D2, GPRC5B, FAM107A, S100A13, FKBP5, C1orf115, CDH6, CLEC2D, ALDH1A3, S100A16, NPAS2, GIMAP8, FKBP10, AIF1L, FLNC, EXT1, EDN1, AKAP12, ZNF521

Column: 40478_2026_2375_MOESM1_ESM.xlsx-DE_genes_HGT_vs_CTG-external_gene_name
Genes (306): LAMA4, SORBS3, KCTD12, PPP1R14B, ARHGAP31, EDN1, SOX18, CAV1, CARD10, ALDH1A2, RAMP2, FABP4, DIXDC1, UNC13B, KIAA1671, S100A16, SYNPO, SNX33, RPS21, TBC1D10C, PGM5, NIPAL3, PREX2, NOP53, TAMALIN, TXK, LSM4, LRRC51, TEAD2, EHD4, TM4SF1, CALCRL, GFI1, TINAGL1, RAPGEF5, CYYR1, NUAK1, ITLN1, ETS2, FKBP10, ARHGAP15, COL1A2, ENG, INMT, PARVA, KREMEN1, SEC31B, TMEM161B, ID1, EXOG, TEK, NT5E, CNN3, CRIM1, BAG3, JCAD, MRAS, SLC2A4RG, LAMA5, MGP, PLSCR3, DPYSL2, GJA1, MRTFB, CLIC5, CTTNBP2NL, SERINC2, C1orf115, AKR1C1, ASS1, ADAM8, PLCD3, TNFAIP1, EHD2, ARHGAP23, MMRN2, PTTG1, TMSB10, PALLD, PTPRB, S100A6, LMCD1, NDRG1, LHX6, MTCL2, PODXL, ISOC2, EIF3F, FAM107A, PFKP, EPAS1, COPRS, LOX, SPMAP2L, CMC1, ACVRL1, SH3D19, GPRC5B, NPR1, NNMT, KIF20A, RAPH1, NOS3, TANC1, RELT, MED30, IL1R1, ID3, SWAP70, CCM2L, PKP2, TMEM98, ZNF329, LRATD2, SHPRH, GNG12, TUBB6, DEPP1, LAP3, PALMD, RPS6KA2, SHANK3, SPARCL1, LIMS2, PLK1, RAI2, BCAR1, VEGFB, ARHGAP29, AIF1L, RPL10A, CA3, NME2, CCNB2, COL6A3, DAB2IP, FN1, PHLDB1, SOX17, FKBP9, IKZF2, SNCG, BOK, RAPGEF4, EXT1, MRPL23, PTPRG, OLFML2A, YAP1, NAV1, FARP1, MARCKSL1, EPHB4, LGALS1, MCAM, MKS1, TCF7L1, WWTR1, KLF4, RAB11FIP5, CDC20, A2M, HOXB7, GIMAP1, ROBO4, MCM10, KIF1C, ARL2, DOCK1, SELENOW, NBL1, PFN2, CCDC85A, GASK1B, BIRC5, RAI14, TMC8, CADPS2, HSPG2, EMCN, COL18A1, GJA4, STARD13, CCND1, PINX1, FBXL7, IFITM3, RPL35, DOCK6, GALNT15, FDXR, AMOTL2, PABPC1L, BGN, SEC14L2, S100A13, FGD5, CSRP1, UBE4A, PLXNC1, CRIP2, HYAL2, TAGLN, SAMD14, ZNF521, HTRA1, ALKBH7, CTNND1, TNS2, DSTN, RASIP1, ITGB4, GNA11, OTULINL, FKBP5, HSPA12B, SPATS2L, TBX1, CD34, POSTN, ELK1, SLC8A1, RPS18, RHOJ, S100A10, GIMAP8, NHERF2, EMP1, CCL14, COL3A1, NDRG4, SH3BP4, MEX3D, RTN1, AKAP12, NIBAN2, SLC44A4, BLMH, AKR1C3, TIMP3, GSTM3, ANXA2, CSF3R, WARS1, FILIP1L, CD53, VIM, CCDC149, SMIM30, DNAH1, PKN3, ALDH1A3, KLRC4, DOK4, LIFR, CGNL1, GRAMD4, MICOS10-NBL1, SPAG7, PLAAT3, PPFIBP1, NPAS2, LMO4, PTPN14, ATP8B4, CDH13, MECOM, CLEC2D, AGPAT4, LTBR, RPLP0, PLS3, SAP25, PER1, CNOT12, B9D2, NXN, NOVA2, FLNC, EMP2, ANXA5, PMS2, ZNF366, MEOX2, PPP1R13B, NME1-NME2, MARVELD1, ALPK3, TBC1D16, PALM, MYB, FERMT2, TSC22D3, CDH6, HIF3A, CAVIN1, ADGRF5, DUSP23, PDK4, EPN2, TCIRG1, ENAH, WWC2, RHOB, RNF149, MCTP2
